Gene lists read by software from the paper's tables and supplementary files (Rummagene). Names were converted to human gene symbols, whatever the organism studied; row order is not kept.

Genes (471): AARSD1 ABCC9 ABHD14A-ACY1 ACAD11 ACOT1 ACTA1 ACY1 AGAP2 AGAP4 AGAP5 AGAP6 AGAP9 AGBL5 AIMP2 AKR1B15 AKR1C2 AKR1C4 AKR7L AMOTL2 AMY1A AMY1B AMY1C ANKHD1-EIF4EBP3 ANKRD20A1 ANP32D ANXA8 AP3S2 APOBEC3A_B ARL17B ARPC4-TTLL3 ASAH2 ASAH2B ATP5MF-PTCD1 ATP5MGL ATP6V1C2 B3GAT2 B3GNT9 BACC1 BAGE5 BAIAP3 BCL2L2-PABPN1 BGLAP BIVM-ERCC5 BLOC1S5 BMI1 BOC BOD1L2 BOLA2 BOLA2B BSCL2 C11orf52 C18orf32 C1QTNF5 C1QTNF9B C4B CABP7 CAPN12 CASKIN1 CC2D2B CCDC144A CCDC175 CCDC73 CCDC74B CCL16 CCZ1 CCZ1B CD302 CD86 CDK3 CDRT4 CENPS-CORT CERKL CFHR1 CFHR3 CHKB CHMP3 CHRM3 CHURC1-FNTB CIDEC CIMIP2A CKLF-CMTM1 CLDN22 CLEC2D CLVS1 CMTM1 CNTD1 CNTNAP3 COMMD3-BMI1 CORO7-PAM16 CP CPSF4L CPT1B CRHR1 CRYBB2 CSNK2A3 CTAGE4 CTAGE6 CTAGE8 CTRL CXCR5 CXorf49B DBNDD2 DCAF5 DDTL DDX11 DDX39B DGCR6L DHRS4L2 DNAJC25-GNG10 DND1 DOC2A DPH1 DPY19L2 EDARADD EDIL3 EFCAB10 EGF EGFL8 EGLN2 EIF3C EIF3CL EIF4A1 EIF4EBP3 EIF5AL1 EMC6 EME1 EMILIN3 EOGT ESRP2 ETV3L FAM133B FAM156A FAM156B FAM47E-STBD1 FAM86B2 FMC1-LUC7L2 FNTB FPGT-TNNI3K GCOM1 GJA9 GK3 GNG10 GOLGA6L10 GOLGA6L4 GOLGA6L9 GOLGA8S GOLGA8T GP1BB GPHRA GPHRB GPR75-ASB3 GPRASP2 GRIN3B GRIP2 GSTM1 GSTM2 GSTT2 GSTT2B GTF2A1L GTF2H2 GTF2H2C GTF2I GTF2IRD2 H2AC18 H2AC19 H2AC21 H2BC13 H2BC17 H2BC18 H3-3A H3-5 H4C11 H4C12 H4C14 H4C15 HBA1 HBD HBG2 HNRNPA1L2 HNRNPCL1 HNRNPH2 HP HPR HSPE1-MOB4 HYPK IGF2 INS-IGF2 IPPK IQCJ-SCHIP1 ISY1-RAB43 JMJD7-PLA2G4B KBTBD4 KCNN2 KIFC2 KLHDC7A KLRK1 KMO KTI12 LDLRAD2 LIMD2 LIMS3 LRRC24 LRRC37A LRRC37A2 LSMEM2 LSP1 LUC7L2 LY75-CD302 MAFK MAGED4 MAGED4B MAP1LC3B2 MAP3K15 MAPK7 MFRP MIA MICOS10-NBL1 MMP23B MMP24 MOB4 MRAP MRGPRX3 MRNIP MRPS24 MSANTD3-TMEFF1 MSH5 MT1G MT1H MT1M MTHFS MTPN MYCBP MYO18A NACA2 NBL1 NBPF8 NDUFC2-KCTD14 NEDD8-MDP1 NFATC1 NME1-NME2 NME2 NOMO1 NOMO2 NOMO3 NOX5 NPEPL1 NPIPA1 NPIPA2 NPIPA3 NPIPA5 NPIPB3 NPIPB5 NSUN5 NT5C1B-RDH14 NUDT3 NUDT4B OR2A42 OTOA OVCA2 PABPC3 PABPN1 PAGE2B PALM2AKAP2 PAM16 PATE2 PCDHA1 PCDHA11 PCDHA12 PCDHA13 PCDHA2 PCDHA3 PCDHA4 PCDHA5 PCDHA6 PCDHA7 PCDHA8 PCGF2 PDF PDZD7 PEDS1-UBE2V1 PGAM4 PGBD3 PHKG1 PIGY PILRB PKD2L2 PLG PLSCR3 PMCH PMF1-BGLAP POLDIP3 POLR2J2 POLR2J3 POTEC POTEE POTEF POTEJ POTEM PPAN-P2RY11 PPIAL4A PPIAL4C PPIAL4D PPIAL4E PPIAL4F PPIAL4G PPP1R2B PRCD PRG4 PRKCZ PRR4 PRSS54 PSG11 PSG2 PSG3 PSG4 PSG8 PSMC3IP PTCD1 PTGDR2 PTGES3L-AARSD1 PYURF RAB43 RAB4B RAB5IF RAB6C RAB6D RAD9A RBAK-RBAKDN RBM14-RBM4 RBM4 RDH14 RDH5 RFFL RFLNA RFPL4A RGPD1 RGPD2 RGPD3 RGPD4 RGPD5 RGPD6 RGPD8 RNASEK RNF103-CHMP3 RPL10L RPL17 RPL17-C18orf32 RPL21 RPL36A RPL36A-HNRNPH2 RPL39L RPL3L RPP21 RPS10 RPS10-NUDT3 RPS17 RPS4Y2 RPSA RPSA2 RUMY1 RUMY2 SAA2-SAA4 SATL1 SCLY SCN3A SCNM1 SCO2 SDCBP2 SDR39U1 SEPTIN5 SERF1A SERF1B SERINC4 SH3BP5 SLC24A2 SLC25A19 SLC25A35 SLC25A52 SLC2A14 SLC35E2B SLC3A1 SLC9B1 SLCO1A2 SLX1A SLX1B SMN1 SMN2 SMPD4 SNRPD3 SNRPN SNURF SNX22 SPDYA SPDYE1 SPDYE2 SPDYE6 SPDYE8 SPIN2A SPIN2B SPNS2 SRGAP2B SRSF9 ST20-MTHFS STAB1 STAG3 STIMATE-MUSTN1 STON1-GTF2A1L STUB1 SULT1A2 SULT1A3 SULT1A4 SYNC SYNJ2BP-COX16 TAX1BP3 TCEAL2 TCEAL5 TCEAL6 TEKT4 TEN1 TGIF1 TGIF2-RAB5IF THOC3 TICAM2 TLDC2 TMED7-TICAM2 TMEFF1 TMEM184A TMEM191B TMEM191C TMOD1 TNFAIP8L2-SCNM1 TNNI3K TP53TG3 TP53TG3B TP53TG3C TPTE TRIM34 TRIM39-RPP21 TRIM6-TRIM34 TUBB2B TUBB4A TVP23B TVP23C TVP23C-CDRT4 TXNDC5 TXNRD3 TYMS TYW1B UBE2NL UBE2V1 UGT8 UQCRHL URGCP-MRPS24 WASHC1 WASHC2C WBP1 WDR72 WDR83 ZACN ZNF177 ZNF20 ZNF224 ZNF254 ZNF525 ZNF559-ZNF177 ZNF658 ZNF727 ZNG1A ZNG1B ZNG1E ZNG1F
Column: 41598_2017_14892_MOESM2_ESM.xlsx-Table-S2-Genes_with_Less_Than_10_Uniquely_Aligned_Read_Counts_in_3_-DGE
Caption: this, there are slight differences in the gene lists obtained from each alignment (Table **S1**)  Supplementary Dataset S1-S9

Genes (1042): A2ML1 AANAT AARD ABCA13 ABCB5 ABCF1 ABHD16A ABRA ACAD11 ACOT6 ACOXL ACSL6 ACSM5 ACTBL2 ACTR3C ACVR1C ADA2 ADAM18 ADH1B ADH1C ADH6 ADIPOQ ADRA1A AFP AGMO AICDA AIPL1 AKAP14 AKAP17A AKR1D1 ALDH8A1 ALKAL2 ALOX12B ALPP ANGPT2 ANGPTL5 ANKRD22 ANKRD30B ANKRD62 ANKRD7 ANKS4B ANO2 ANO4 ANXA10 AP1M2 APOA1 APOBEC2 APOBEC3A APOBEC3D APOBEC3H APOBEC4 APOC1 APOM AQP6 ARG1 ARGFX ARL11 ARMS2 ARPIN-AP3S2 ART3 AS3MT ASB11 ASB5 ASB9 ASGR1 ASIP ASMT ASMTL ASRGL1 ASXL3 ATAT1 ATCAY ATP1A2 ATP1B2 ATP1B4 ATP5MF-PTCD1 ATP6V1G2 ATP6V1G3 AUNIP AURKB AVPR1A AXDND1 B3GALT4 B3GNT6 BAALC BAAT BACC1 BAGE BANK1 BATF3 BCAS1 BCHE BCL2A1 BCL2L15 BDKRB1 BEND2 BEST3 BEX1 BIRC5 BLID BLNK BMP3 BMP7 BMX BRDT BRIP1 BTLA BUB1B C10orf67 C10orf90 C11orf65 C11orf91 C12orf71 C18orf32 C19orf38 C1orf115 C1orf162 C1orf210 C2 C22orf15 C2orf15 C4BPB C4orf17 C5AR2 C5orf58 C6orf136 C6orf47 C6orf52 C6orf58 C8orf44-SGK3 C9orf152 C9orf43 CA10 CA8 CABP4 CALCA CALCB CALHM6 CALN1 CAPN14 CASP5 CASQ2 CCDC13 CCDC169 CCDC172 CCDC181 CCDC198 CCDC42 CCDC85A CCHCR1 CCL20 CCL22 CCL25 CCL26 CCL27 CCL5 CCR10 CCR6 CD163L1 CD1D CD209 CD226 CD300LG CD302 CD74 CD79A CD84 CD96 CD99 CDA CDC20 CDC45 CDH12 CDH23 CDK1 CDK15 CDKL2 CDKL4 CEACAM5 CEACAM8 CELA1 CENPA CENPS-CORT CFAP210 CFAP299 CFB CFC1 CHGB CHP2 CHRM5 CHRNA1 CHRNA3 CHRNA7 CIDEB CIITA CIMAP1C CIMIP6 CLDN16 CLDN19 CLEC3A CLEC7A CLIC1 CLTRN CNBD2 CNGA1 CNGB1 CNTN4 CNTN6 CNTNAP2 CNTNAP3B COL19A1 COL6A6 COX6B2 COXFA4L3 CPA2 CPA5 CPA6 CPVL CR1 CRIPTO3 CRX CRYBA1 CSAG1 CSF2 CSF2RA CSNK1E CTAGE1 CTLA4 CTSV CUTA CXCL14 CXCR4 CXorf58 CYP11A1 CYP19A1 CYP1A2 CYP27C1 CYP2W1 CYP39A1 CYTIP DAND5 DAPP1 DAXX DCDC1 DCX DDAH2 DDX43 DEPDC1 DGKB DGKG DHRS2 DHRSX DHX16 DIPK2B DKK2 DLGAP2 DLL3 DLX1 DLX5 DMBX1 DMC1 DNAAF6 DNAH12 DNAH6 DNAI7 DNAJB7 DNER DPPA4 DPYSL5 DSC1 DSC3 DSG2 DSG3 DTL DUOXA1 DUXA DYDC1 DYNLRB2 DYNLT5 E2F2 ECRG4 ECSCR EFCAB3 EFCAB5 EFCAB9 EFHB EFNA2 EHMT2 EIF3C ELOVL3 ELOVL7 EMX2 ENDOU EPCAM EPCIP EPGN EPHA10 EPHA7 EPYC ERBB3 ERBB4 EREG ERVV-1 EXD1 F5 FAAH2 FABP2 FABP4 FADS6 FAM131C FAM133A FAM184A FAM209B FAM216B FAM47E FAM9C FBXO43 FBXW10 FCAR FCER1G FCN3 FCRLB FFAR4 FGB FGF18 FKBPL FLG2 FLRT3 FLT3 FMO3 FNDC7 FREM2 FSBP FSHR FUT1 FUT6 FUT9 FYB1 G6PC1 GAD1 GADD45G GALNT6 GALNT8 GARIN5A GAS2L2 GBP6 GBX2 GCKR GCNT2 GFRAL GGT6 GIMAP1 GIPC2 GLB1L3 GLDC GLYATL2 GMCL2 GMFG GNG4 GOLGA6L6 GP2 GP5 GP6 GPANK1 GPHA2 GPM6A GPR12 GPR143 GPR183 GPR19 GPR22 GPR34 GPR37L1 GPR52 GPR65 GPR78 GPR82 GPR83 GPR85 GREP1 GRM6 GSDMA GSG1 GSTA1 GSTA2 GTF2H2C GTF2H4 GTF2IRD2B GTPBP6 GTSF1 GZMK H1-1 H1-3 H1-4 H2AC12 H2AC13 H2AC20 H2AC8 H2BW2 H3-3A H3C3 H3C4 H4C3 H4C5 H4C6 HASPIN HAVCR2 HBA2 HBB HCAR1 HCST HEPACAM2 HES2 HESX1 HIF3A HJURP HLA-DMA HLA-DPA1 HLA-DPB1 HLA-DRA HLA-E HMMR HNF1B HOATZ HOGA1 HOXA10 HOXD8 HPGDS HPSE HRH2 HRH4 HSD17B13 HSD17B2 HSD17B3 HSD17B8 HSD3B2 HSPA1A HSPA1L HSPB3 HSPE1-MOB4 HTR1D HUNK HYAL4 HYI IAPP ICAM4 IDO1 IFNLR1 IGFBPL1 IGLL5 IKZF3 IL10 IL12RB1 IL12RB2 IL13RA2 IL17B IL18 IL1B IL20RA IL22RA2 IL23R IL31RA IL3RA IL4 IL7R INAVA IP6K3 IPCEF1 IQANK1 IRX2 ITGAL ITGAX ITGB1BP2 IYD JAKMIP2 KANK4 KBTBD12 KCNA7 KCNB1 KCNE3 KCNJ11 KCNJ5 KCNK2 KCNMB2 KCNRG KEL KIAA0408 KIAA1210 KIF18A KIF18B KIF20A KIF4A KIF6 KLB KLHL23 KLHL31 KLHL6 KLK5 KLK7 KLRD1 KRT12 KRT33B KRT34 KRT40 KRTAP1-5 KRTAP2-3 KRTAP7-1 KYNU L1TD1 LAIR1 LANCL3 LAX1 LCTL LDHC LEAP2 LEKR1 LGI1 LGSN LHFPL1 LHFPL4 LHFPL5 LILRA6 LILRB1 LILRB3 LIMS3 LIN28A LMO2 LMO3 LMOD3 LMX1B LOC389831 LONRF3 LPL LRAT LRG1 LRP2 LRRC25 LRRC70 LRRIQ3 LRTM3 LSM2 LST1 LTA LY6G5C LY6G6C LY6G6D LY6K LY75 LYZ MAB21L3 MACC1 MAGEA10 MAGEB10 MAGEE2 MALL MAP1LC3C MAP2K6 MAP3K9 MAP7D2 MAPT MCF2 MCF2L2 MDC1 MDH1B MEFV MEI1 MEIG1 METTL21C MIF MILR1 MIP MMD2 MMP10 MMP25 MND1 MNDA MOB4 MOBP MOG MORN3 MORN5 MPIG6B MPL MPO MPP4 MPPED2 MPV17L MRO MRPS18B MS4A10 MS4A2 MS4A7 MT1A MT1F MT1G MT1H MT1M MT3 MTFR2 MUC12 MX2 MYBPHL MYCBP MYL10 MYL3 MYL4 MYLK3 MYO3B MYO5C NANOG NAT2 NBPF14 NCAPG NCAPH NCCRP1 NCF4 NCMAP NDC80 NDP NDST3 NEFH NEIL3 NEK2 NELFE NEU1 NFAM1 NKAIN4 NKPD1 NLRP12 NLRP3 NLRP8 NMUR1 NOSTRIN NOTCH4 NPAP1 NPAS4 NPFFR2 NPHS1 NPPB NRM NSUN7 NT5C1B NUDT4B NUF2 NUGGC NWD1 NYAP2 ODAD1 ODAPH OLAH OOEP OPRK1 OR10A4 OR51E2 OR7D2 OTUD6A OTULINL P2RY2 P2RY6 PACRG PAK6 PBK PBOV1 PBX2 PCDH11X PCDH11Y PCDH7 PCDHA9 PCLAF PCYT1B PDC PDE2A PDE3B PDE6A PDE6B PDE9A PDGFB PDZD9 PDZK1IP1 PENK PEX5L PF4 PFDN6 PGCKA1 PHF11 PHOSPHO2-KLHL23 PIGR PIPOX PITX2 PIWIL3 PLA2G4E PLAAT2 PLAAT5 PLAC1 PLAC8 PLAC8L1 PLCXD1 PLEKHG4B PLEKHG7 PLGLB1 PLGLB2 PLIN5 PLLP PLP1 PLXDC1 PNPLA1 POC1B-GALNT4 POLQ POLR1H POMC POU2AF1 POU2F3 POU5F1 PPEF2 PPP1R10 PPP1R11 PPP1R1C PPP1R42 PPP2R3B PPT2 PRAP1 PRDM7 PRND PRR23A PRR3 PRR9 PRRG4 PRSS3 PRSS35 PRXL2A PSMB8 PSMB9 PSORS1C1 PSTPIP1 PTAFR PTCD1 PTCHD1 PTGES3L PURG PVALB QRFPR RAET1E RAG2 RARB RASGRP4 RASSF6 RBKS RBM11 RBP4 RBP7 RCSD1 REEP1 RERGL RGCC RGL2 RGPD1 RGS7BP RHBG RHOF RIC3 RIIAD1 RIMS1 RIMS2 RING1 RIPPLY3 RNF144A RNF157 RNF222 RNF43 RNF5 ROPN1L RPA4 RPL21 RPP21 RPRML RPS18 RRM2 RSAD2 RSPH4A RSPO3 RTBDN RTL4 RUNDC3B S100A5 S100A7 S1PR3 SAA1 SAA2 SACK1A SACK1B SCHIP1 SCIMP SCN11A SCN2A SCN2B SCN3A SEC14L4 SEMA3E SEMA4D SEPTIN14 SEPTIN4 SERF1A SERF1B SERPINA5 SERPINB7 SFMBT2 SFTPB SGK3 SGSM1 SHBG SHE SHISA2 SHISA9 SHOX SIGLEC10 SIGLEC11 SIGLEC14 SIGLEC8 SIK1 SIRPB2 SKA1 SKA3 SKIC2 SLA2 SLAMF6 SLAMF7 SLC12A3 SLC13A5 SLC14A2 SLC15A1 SLC16A14 SLC22A1 SLC22A9 SLC24A4 SLC25A6 SLC28A2 SLC2A4 SLC30A8 SLC35F1 SLC36A2 SLC39A2 SLC39A7 SLC44A4 SLC4A1 SLC4A10 SLC52A1 SLC5A12 SLC5A5 SLC6A12 SLC6A13 SLC6A14 SLC6A20 SLC7A14 SLC9A4 SLCO6A1 SLFN12L SLITRK2 SLPI SMC1B SMCO3 SMIM17 SMIM22 SMIM43 SMN2 SNAP91 SNCB SNX15 SNX20 SOX7 SPAAR SPACDR SPAG17 SPANXN3 SPATA12 SPATA21 SPATA22 SPATA4 SPC25 SPIB SPINK2 SPMIP6 SPN SPP1 SPRY3 SRGAP2C SRL SSTR2 ST6GAL2 ST8SIA1 ST8SIA4 STAC2 STAR STON2 STOX1 STX19 STYK1 SULT1C2 SULT1E1 SULT2A1 SUMO4 SV2B SVOP SYCE1L SYK SYN2 SYNPO2L SYT13 TAC1 TAC3 TACR1 TACSTD2 TAFA1 TAFA3 TAGLN3 TAL2 TAP1 TAP2 TAS2R42 TASL TAT TCF19 TCHH TCP11 TEC TEKT2 TEKT3 TEX101 TEX12 TEX14 TEX29 TEX35 TFEC TH THRSP THSD7A TIGD4 TINCR TK1 TLR10 TLR7 TM4SF4 TMC1 TMC5 TMC6 TMEM108 TMEM125 TMEM156 TMEM176B TMEM212 TMEM213 TMEM236 TMEM31 TMEM45B TMEM71 TMIGD2 TMPRSS11A TMPRSS11B TMPRSS3 TMSB15A TMSB4Y TNFAIP8L2-SCNM1 TNFRSF9 TNFSF14 TNFSF15 TNIP3 TNNC1 TNNI1 TOMM20L TP63 TRAPPC3L TRIM34 TRIM39 TRIM58 TRIM60 TRIM63 TRIM72 TRMT9B TROAP TRPM6 TRPM8 TSACC TSHZ2 TSPAN7 TSPAN8 U2AF1 UBE2C UGT2A3 UGT2B7 UPK1B UPK2 UPK3BL1 USH2A UTS2 VAMP7 VAMP8 VARS1 VASH2 VENTX VIP VIPR2 VPS52 VSIG1 WBP2NL WDR46 WFDC1 WHR1 WNT10B WNT7B WSCD2 WT1 XDH XKR3 XKR5 XKR9 YIPF7 YTHDC1 ZBED1 ZBP1 ZBTB22 ZC3H12D ZFP42 ZFP57 ZFR2 ZG16 ZIM3 ZMYND12 ZNF114 ZNF26 ZNF311 ZNF385D ZNF474 ZNF492 ZNF560 ZNF676 ZNF716 ZNF730 ZNF816-ZNF321P ZNF84 ZNF90 ZNF99 ZP1 ZPLD1
Column: 41598_2017_14892_MOESM2_ESM.xlsx-Table-S4-Genes_Only_Identified_in_3_-DGE_mRNAseq
Caption: this, there are slight differences in the gene lists obtained from each alignment (Table **S1**)  Supplementary Dataset S1-S9

Genes (127): A2ML1 ACBD7 ACSL6 AGMAT AGPAT1 ATCAY ATF6B BAG6 BRD2 BRIP1 CCHCR1 CCL5 CD163L1 CD96 CDH23 CFB CLSPN COMMD6 CSNK2B CYP27C1 DAXX DPYSL5 DSG2 EPCIP ERBB3 EXPH5 F5 FLOT1 FZD3 GNG4 GNL1 GPR82 GSG1 GTF2H5 H1-4 H4C5 HES2 HIF3A HLA-F HPSE HRH4 HSPA1B HUNK HYDIN IKZF3 IL18 IQANK1 KCNA7 KCNN3 KLB KLHL31 LILRB3 LOC389831 LPL MAB21L3 MACC1 MAP3K9 MARVELD3 MGAT4A MICA MICB MOB3B MOB4 MRO MYLK3 NLRC3 NR6A1 NWD1 OCLN OLAH PBX2 PCYT1B PEX5L PHF11 PNPLA1 POLR1H POU5F1 PPP1R18 PSMB8 PTCD1 RANGRF RASGRP4 RHOF RNF125 RNF157 RPL36A RPS10 RPS23 RRM2 RXRB SAMD5 SCIMP SEC14L4 SEMA3E SERF2 SFMBT2 SGSM1 SKA1 SLC14A2 SLC24A4 SLC26A4 SLC28A2 SLC2A4 SLC4A8 SLC7A14 SLPI SPP1 SRSF10 ST8SIA1 ST8SIA4 STAR STON2 TAP2 TAPBP TCF19 TEKT3 TMEM236 TRIM26 TRIM27 TUBB UQCRB VARS2 VIPR2 WDR17 WWC1 XKR9 ZNF793
Column: 41598_2017_14892_MOESM2_ESM.xlsx-Table-S5-Genes_Highly_Expressed_in_3_-DGE_but_not_Conventional
Caption: this, there are slight differences in the gene lists obtained from each alignment (Table **S1**)  Supplementary Dataset S1-S9

Genes (92): ABCA2 ACADS ADAM33 ADAMTSL4 AGRN ANAPC2 AP2A1 ATAD3B ATRIP BTBD19 BTBD2 CACNB1 CCDC71 CDYL2 CLDN15 CLSTN3 CYGB DDI2 DYRK1B EDIL3 EPHX1 ERN1 FASN FBF1 FITM2 FKBP8 FOXO4 FUZ GGT7 GIT1 H2AC25 HDAC10 HEXD HIP1R HSPG2 IL17RC INO80E IPPK IQSEC2 KAT5 KBTBD4 KLHDC4 KLHL36 LENG8 LRCH4 LTBP4 MID1IP1 MMP14 MMP28 MTSS2 MVB12B NEURL4 NSMF NXPH4 PACSIN3 PANX2 PARP10 PCDHGA4 PCDHGA6 PLBD2 PRKAR1B RAB3IL1 RASL10B RNF152 RNF215 RPS6KB2 RPSA RPTOR SAMD1 SBF1 SCAF1 SH3BP5 SIPA1 SLC35E2B SMPD4 SNRPD3 SREBF2 SRSF9 SSH3 ST3GAL3 TBC1D17 TBX20 TELO2 TGFB1 TMED8 TRAF7 ZC3HAV1L ZDHHC1 ZIK1 ZNF513 ZNF687 ZNF707
Column: 41598_2017_14892_MOESM2_ESM.xlsx-Table-S6-Genes_Highly_Expressed_in_Conventional_but_not_3_-DGE
Caption: this, there are slight differences in the gene lists obtained from each alignment (Table **S1**)  Supplementary Dataset S1-S9

Genes (64): ACTA2 AFG3L2 BUD31 CKS1B EEF1A1 EEF1B2 EEF1G EIF3E EIF4B FABP5 FAP FDPS HMGB1 HMGN2 MRPS18C PET100 PLP2 PPIB PSMB7 PSMC1 PSME2 PTMA RANGRF RPL10 RPL12 RPL17 RPL18A RPL22 RPL23A RPL24 RPL26 RPL27A RPL3 RPL31 RPL34 RPL36A RPL38 RPL39 RPL41 RPL5 RPL6 RPL7 RPL7A RPL9 RPS10 RPS12 RPS15 RPS16 RPS2 RPS25 RPS26 RPS27 RPS27A RPS28 RPS3A RPS7 SH3BGR SNRPG TATDN1 TECR TERF1 TMA7 TTI2 UPF3A
Column: 41598_2017_14892_MOESM2_ESM.xlsx-Table-S8-Genes_more_readily_aligned_to_mRNA_RefSeq_annotation
Caption: this, there are slight differences in the gene lists obtained from each alignment (Table **S1**)  Supplementary Dataset S1-S9

Genes (25): AKR1C1 ATL3 BICC1 BLZF1 DSE FKBP9 FOXO3 FRG1 IFITM1 KCNN3 MLXIP MOB1A PCNP RAB6A RBCK1 RPE RPL39L SLC25A37 TUBA1A TVP23B TVP23C TYW1 UGCG ZBTB20 ZNG1A
Column: 41598_2017_14892_MOESM2_ESM.xlsx-Table-S9-Genes_more_readily_aligned_to_UCSC_hg19_annotation
Caption: this, there are slight differences in the gene lists obtained from each alignment (Table **S1**)  Supplementary Dataset S1-S9

Paper: PMC5676863
